Paper: PMC3900874
Gene lists read by software from the paper's tables and supplementary files (Rummagene). Names were converted to human gene symbols, whatever the organism studied; row order is not kept.

Column: DataSheet1.DOCX-0-Gene
Caption: with LQTS in addition to another arrhythmia, only the latter is color-coded (see Table **S1**)  Click here for additional data file
Genes (5): KCNE3, KCNE5, KCNE4, KCNE2, KCNE1
